Paper: PMC8032228
Gene lists read by software from the paper's tables and supplementary files (Rummagene). Names were converted to human gene symbols, whatever the organism studied; row order is not kept.

Column: KAUP_A_1731266_SM6242.docx-0-Gene_Symbol
Caption: Supplemental Material  Click here for additional data file
Genes (15): ATG5, CDC42, EGFR, ELP3, FBXO28, HACE1, MAP2K1, NCK1, PPAT, RAC1, SIRT1, SRSF2, TGFBR1, TTLL12, WDR26
